Paper: PMC8059806 (part 5 of 52)
Gene lists read by software from the paper's tables and supplementary files (Rummagene). Names were converted to human gene symbols, whatever the organism studied; row order is not kept.

Column: pone.0249406.s001.xlsx-105a-Unnamed_2
Genes (2118): A2ML1, ABAT, ABCA10, ABCA9, ABCC9, ABHD10, ABHD17B, ABHD5, ABI2, ABLIM3, ABRAXAS1, ACAA2, ACADM, ACADSB, ACBD3, ACO1, ACSL1, ACSM3, ACSS3, ACTG1, ACTR2, ACVR1, ACYP1, ACYP2, ADAM19, ADAM23, ADD2, ADGRD1, ADGRG7, ADGRL2, ADI1, ADK, ADPGK, ADSS2, AFF1, AFG2B, AFM, AGGF1, AGK, AGL, AGPAT5, AGTPBP1, AHCTF1, AHCY, AHCYL2, AK3, AK5, AK7, AKAP10, AKAP11, AKAP7, AKAP8, AKAP9, AKIRIN1, AKIRIN2, AKR1B1, AKR1D1, ALDH18A1, ALDH1A1, ALDH2, ALDH3B1, ALDH7A1, ALG10, ALG2, ALG6, ALKBH1, ALKBH8, AMD1, AMDHD1, AMOTL1, ANGEL2, ANGPTL1, ANGPTL5, ANK3, ANKIB1, ANKRA2, ANKRD13C, ANKRD17, ANKRD26, ANKRD27, ANKRD39, ANKRD40, ANKRD54, ANKRD6, ANO10, ANOS1, ANP32A, ANXA10, AOC3, AP1M1, AP1S3, AP3M1, AP4B1, APC, API5, APLF, APMAP, APOF, APOLD1, APPBP2, APPL1, APPL2, AQP4, ARAF, ARF5, ARF6, ARFGAP3, ARFIP1, ARG1, ARHGAP12, ARHGAP18, ARHGAP36, ARHGAP42, ARHGEF2, ARHGEF3, ARL3, ARL4A, ARL6, ARL6IP6, ARMC1, ARMC8, ARMCX3, ARPC3, ARPC5, ARPP19, ARRDC3, ARSB, ART1, ASB8, ASCC3, ASF1A, ASPA, ASPH, ASPN, ASS1, ATAD1, ATAD2B, ATF1, ATF6B, ATG12, ATG14, ATG4C, ATL1, ATP11B, ATP1A2, ATP1B4, ATP2A2, ATP5MK, ATP5PB, ATP5PF, ATP6AP2, ATP6V0E2, ATP6V1A, ATP6V1B1, ATP6V1D, ATP6V1G2, ATP6V1H, ATP8B1, ATRAID, ATXN7L1, ATXN7L3B, AZIN1, B2M, B3GALT2, B3GNT2, B3GNT5, B4GALT1, BAG2, BAG4, BAIAP2L1, BAMBI, BANK1, BAZ1B, BCAT1, BCAT2, BCL10, BCL2A1, BCL2L13, BCL7B, BDH1, BEND5, BET1, BET1L, BHMT, BICC1, BLOC1S4, BMP2, BMP7, BNIP3L, BOD1L1, BOLL, BPNT1, BPNT2, BRAF, BRI3, BSDC1, BTAF1, BTC, BTG1, BTN3A3, BUB1B, BZW1, C1GALT1, C1GALT1C1, C1QTNF3, C1S, C2CD5, C3AR1, C4BPA, C5AR2, C7, C8A, C8B, C9orf40, CA13, CA3, CA5B, CA6, CA8, CAB39, CALCOCO2, CALD1, CALHM4, CALR, CAMK2D, CAMSAP1, CAMTA1, CANX, CARF, CARMIL1, CASP8, CAST, CAVIN2, CAVIN4, CBFB, CBLN1, CBLN2, CBLN4, CCDC106, CCDC112, CCDC117, CCDC126, CCDC170, CCDC25, CCDC3, CCDC43, CCDC59, CCDC69, CCDC73, CCDC90B, CCDC97, CCL11, CCL2, CCL22, CCN1, CCN2, CCNA2, CCNB1IP1, CCNC, CCNG1, CCNH, CCNI, CCNL2, CCNT1, CCNT2, CCR4, CCR9, CCSAP, CCT2, CD1A, CD1D, CD200R1, CD247, CD300LG, CD302, CD44, CD46, CD47, CD48, CD55, CD69, CD86, CD93, CDC26, CDC27, CDC40, CDC42, CDC5L, CDC7, CDC73, CDH10, CDH18, CDH2, CDK11B, CDK2AP2, CDKL1, CDKN1B, CDKN2AIP, CDKN3, CDON, CDV3, CEACAM1, CENPA, CENPC, CENPI, CENPK, CENPN, CEP120, CEP135, CEP19, CEP192, CEP20, CEP97, CEPT1, CES1, CFAP97, CGA, CGGBP1, CGRRF1, CHAC2, CHD1, CHD2, CHERP, CHMP2B, CHMP3, CHMP4C, CHN1, CHORDC1, CHRNA1, CHST1, CHST4, CHTF8, CIAO1, CIDEA, CILK1, CITED2, CITED4, CLCA4, CLDN10, CLDN11, CLDN12, CLDN8, CLDND1, CLEC14A, CLEC4A, CLIC2, CLIC4, CLIP1, CLMP, CLPTM1L, CMBL, CMPK1, CMTM6, CMTM8, CNEP1R1, CNIH1, CNKSR3, CNOT2, CNOT6, CNOT7, CNOT8, COG6, COL11A1, COL8A1, COMMD10, COMMD2, COPS2, COPS8, COQ10B, CORO1C, CORO2A, COX10, COX15, COX16, CPEB3, CPEB4, CPM, CPNE3, CPOX, CPS1, CPSF2, CPSF3, CPT1A, CREB1, CREBZF, CREG1, CRHBP, CRIPT, CRIPTO, CRISP3, CRISPLD2, CRK, CRLS1, CRP, CRYZ, CS, CSDE1, CSE1L, CSF3, CSH2, CSN2, CSNK1G3, CSRNP1, CSTF2, CTBP2, CTHRC1, CUL2, CX3CR1, CXADR, CXCL12, CXCL8, CYBB, CYP19A1, CYP26A1, CYP2B6, CYP2U1, CYP4V2, DAAM1, DAGLB, DAZAP2, DAZL, DBF4, DBT, DBX2, DCAF6, DCK, DCLK1, DCN, DCTD, DCXR, DDHD1, DDHD2, DDO, DDR1, DDX1, DDX10, DDX20, DDX3X, DDX3Y, DDX56, DDX6, DEK, DENND10, DENR, DERA, DFFA, DGAT2, DHCR7, DHRS4, DHRS7, DHX32, DHX36, DHX38, DIS3, DIS3L2, DKK3, DLG3, DMAC2L, DMTF1, DNAAF10, DNAH12, DNAH2, DNAI3, DNAJA1, DNAJA3, DNAJB11, DNAJC16, DNAJC18, DNAJC22, DNAJC24, DNAJC25, DNAJC27, DNAJC6, DNASE1, DNMBP, DNMT1, DNTTIP2, DOCK10, DOCK9, DOP1B, DPH2, DPH3, DPH5, DPP10, DPP8, DPPA3, DPY19L4, DPY30, DPYSL2, DR1, DSC1, DSC3, DSCC1, DSE, DSG1, DSG2, DSTYK, DTNA, DTX1, DUOXA1, DUS4L, DUSP10, DUSP19, DUSP3, DYNC1I1, DYNC2LI1, DYNLL2, DYNLT3, EAF2, EAPP, EBAG9, ECT2, EDN2, EDNRB, EEF1A1, EFCAB7, EFHD1, EGLN3, EGR1, EIF3E, EIF4E, EIF4EBP3, EIF4G2, EIF4H, EIF5, EIF5B, ELAVL1, ELAVL4, ELF1, ELK1, ELK3, ELMO1, ELOVL5, ELP2, EME1, EMX2, ENC1, ENDOD1, ENDOU, ENDOV, ENKUR, ENOPH1, ENPEP, ENPP2, ENSA, EOGT, EPB41L4B, EPB41L5, EPC2, EPCAM, EPHA4, EPHX2, EPM2A, EPS15, ERBIN, ERCC5, ERCC6L, ERCC6L2, ERICH4, ERLIN2, ERO1B, ESCO2, ESD, ESF1, ESM1, ESRP1, ESYT3, ETFA, ETFRF1, ETNK1, ETV4, ETV5, EVI2A, EXOC5, EXT2, EXTL2, EZH1, EZH2, F11, F11R, F2R, F2RL2, F3, F9, FAABTP, FABP5, FAM117B, FAM120B, FAM124B, FAM13A, FAM13C, FAM151B, FAM167A, FAM168B, FAM177A1, FAM185A, FAM204A, FAM53C, FAM76B, FAM89A, FANCI, FAR2, FARP1, FASTK, FASTKD2, FBF1, FBLN5, FBXL14, FBXL16, FBXL17, FBXL2, FBXL20, FBXL3, FBXO25, FBXO3, FBXO36, FBXO47, FBXO7, FBXO9, FCGRT, FCHO1, FCHO2, FCHSD1, FEM1C, FERMT1, FERMT2, FGB, FGD5, FGF13, FGF2, FGF20, FGFBP1, FGFR1, FGFR2, FGG, FHL1, FIBIN, FILIP1, FKBP14, FKBP5, FLRT3, FMO2, FMOD, FMR1, FNBP1L, FNTA, FOCAD, FOSL2, FOXJ2, FOXO4, FOXP1, FRK, FRMD4B, FRS3, FRZB, FSTL1, FSTL5, FTH1, FTSJ1, FUCA1, FUNDC1, FUT1, FZD1, G3BP2, GABARAPL1, GABPA, GABPB2, GABRA1, GABRP, GAD1, GADL1, GAL3ST1, GAL3ST4, GALM, GALT, GART, GATA4, GATM, GBP6, GCA, GCG, GCLM, GCNT1, GDAP1, GDAP2, GDE1, GDI2, GEM, GET1, GGCT, GGCX, GGPS1, GGTA1, GHITM, GID8, GIGYF2, GIMAP4, GIMAP7, GINS1, GINS3, GIPC1, GJA1, GKN2, GLB1, GLDC, GLS, GLT6D1, GLUL, GLYR1, GMFB, GNAL, GNAO1, GNAT1, GNB1, GNG10, GNG5, GNG5B, GNGT1, GNPAT, GNPDA2, GNPTG, GOLGA7, GOLM2, GOLPH3, GOLPH3L, GORAB, GOSR2, GPAM, GPD2, GPM6B, GPN1, GPNMB, GPR183, GPR21, GPR52, GPR85, GPRASP2, GPX5, GRB14, GRPEL2, GRSF1, GRWD1, GSKIP, GSPT1, GSR, GTF2B, GTF2F2, GTF2H2, GTF2H3, GTF2H5, GTPBP10, GULP1, GYPC, GYS2, H1-0, H1-3, H1-4, H2AC25, H2BC21, H2BC3, H3-3A, HADH, HADHB, HAL, HAO1, HAPLN1, HARS2, HAUS2, HAUS5, HAUS6, HCFC2, HDAC8, HEATR3, HEATR5A, HEBP2, HECTD3, HEMK2, HEPHL1, HERPUD2, HES5, HEXIM2, HIBADH, HIBCH, HIPK1, HK2, HLCS, HMG20A, HMGN4, HNF1B, HNF4G, HNMT, HNRNPD, HNRNPDL, HNRNPF, HNRNPH1, HNRNPH3, HNRNPL, HNRNPLL, HNRNPM, HNRNPR, HNRNPU, HOMER1, HOXA3, HOXA9, HOXB3, HOXD9, HP1BP3, HPCAL4, HPRT1, HPS3, HS3ST5, HSD17B12, HSDL1, HSDL2, HSP90B1, HSPA13, HSPA1L, HSPA4, HTR5A, HUWE1, IARS1, IBTK, ICE2, IDH1, IDH3A, IDI1, IER3IP1, IFIT5, IFNAR2, IFT70A, IGF2, IGFBPL1, IHH, IKBIP, IKZF2, IKZF5, IL3, IL37, IL6, ILDR2, IMMP1L, IMP3, IMPA1, IMPACT, ING2, INPP5K, INSIG1, INTS5, INTS7, IPMK, IPO11, IPO9, IQGAP1, IRAG1, IRAK4, IRF8, IRX2, ISL2, ITCH, ITGB1, ITIH5, IVD, JAK1, JAKMIP1, JARID2, JCAD, JCHAIN, JKAMP, JMY, JTB, JUN, JUNB, KANK4, KATNB1, KCNA4, KCNE2, KCNE4, KCNJ2, KCNMB4, KCTD13, KCTD18, KCTD20, KCTD7, KDM5C, KERA, KHDC4, KIAA0408, KIAA1143, KIF24, KIF3B, KIF3C, KLF10, KLF11, KLF15, KLF4, KLF8, KLHDC1, KLHL13, KLHL18, KLHL2, KLHL27, KLHL5, KLHL7, KLK10, KLRD1, KPNA1, KRT222, KRT78, KRT85, KRTAP13-1, L2HGDH, LACTB, LAMA2, LAMP2, LAMTOR1, LAMTOR3, LANCL1, LAP3, LAPTM4A, LASP1, LAT, LATS1, LCORL, LCP2, LECT2, LEP, LGALS3, LGALS3BP, LHFPL2, LHFPL4, LHX2, LHX8, LHX9, LIAS, LIG4, LIMCH1, LIN7A, LIN7C, LITAF, LIX1, LIX1L, LLPH, LMBR1, LMCD1, LMO4, LMO7, LMOD2, LNP1, LNX1, LONRF3, LOX, LPAR3, LPAR4, LPL, LRATD1, LRBA, LRIF1, LRP11, LRP12, LRP2BP, LRR1, LRRC25, LRRC39, LRRC57, LRRC63, LRRFIP1, LRRTM2, LSM14A, LTV1, LUM, LY6K, LY75, LYG2, LYPD1, LYPLA1, LYPLAL1, LYSMD1, LYSMD3, LYST, MAB21L1, MACROH2A1, MAEL, MAGEF1, MAGI3, MAK, MAL2, MANBA, MAP10, MAP2K4, MAP3K1, MAP3K7, MAP4K5, MAPK1IP1L, MAPK8, MAPKAPK3, MAPKAPK5, MARCHF3, MARCHF7, MARK1, MARS2, MASP2, MAT2A, MAT2B, MATR3, MBIP, MBLAC2, MBNL2, MBOAT7, MBTPS1, MC4R, MCAM, MCFD2, MCHR1, MCL1, MCMBP, MCPH1, MDFIC, MDH2, MDM4, ME1, MED14, MED26, MED28, MEGF10, MEIS1, MEN1, METAP2, METTL14, METTL5, MFAP3, MFF, MFN1, MFSD8, MGARP, MGST1, MGST2, MIA3, MICU1, MIER1, MINDY3, MINPP1, MIPOL1, MIS12, MLLT11, MOB1A, MOB3A, MOB3B, MOCS2, MOGAT1, MON1B, MORF4L2, MOSPD3, MPC1, MPDZ, MPPED2, MPV17L2, MPZL3, MRAS, MRE11, MRFAP1, MRO, MRPL1, MRPL14, MRPL19, MRPL32, MRPL44, MRPL49, MRPL51, MRPL53, MRPS35, MRPS6, MSH3, MSL3, MSMO1, MSN, MSR1, MSRA, MSRB2, MSTN, MTCH2, MTCL1, MTCP1, MTDH, MTF1, MTFMT, MTHFD1, MTHFD2, MTHFSD, MTIF3, MTMR10, MTMR3, MTMR4, MTMR6, MTO1, MTPAP, MTSS1, MUC15, MXI1, MYCT1, MYF5, MYL1, MYLIP, MYNN, MYO1B, MYOF, MYOZ1, MYOZ3, N4BP2L1, NAA15, NAA30, NAA35, NAA50, NABP1, NACA, NAIF1, NANOG, NAP1L4, NAP1L5, NARS1, NAT1, NAXE, NBEAL1, NBN, NCAN, NCAPH, NCBP1, NCBP2, NCEH1, NDFIP2, NDP, NDRG1, NDST3, NDUFA5, NDUFAF6, NDUFB5, NDUFS4, NECAB3, NECAP2, NEDD1, NEK4, NEK6, NELL2, NET1, NEU3, NEUROD1, NEUROD6, NFE2L1, NFKBIZ, NFS1, NFYB, NGFR, NGLY1, NHERF2, NHLRC2, NID2, NIFK, NIP7, NIPSNAP3A, NKAPL, NKG7, NKRF, NKX2-1, NLGN2, NLK, NMNAT1, NMUR2, NNAT, NOL4, NOLC1, NOP10, NOSIP, NPAT, NPEPPS, NPHP1, NPNT, NR0B1, NR1H4, NR2C2, NR2E1, NR2F1, NR2F2, NRAS, NRIP3, NRSN1, NSD3, NSL1, NSMAF, NSMCE2, NT5C3A, NTN4, NTPCR, NTS, NUDT11, NUDT13, NUDT15, NUDT16, NUDT3, NUDT4, NUDT5, NUDT7, NUDT9, NUP133, NUP153, NUP43, NUP58, NWD1, NXF3, NXNL2, NXPE4, NXT2, OAT, OBI1, OCA2, OCIAD2, OLFML2B, OMA1, OPALIN, OR12D2, ORC2, ORC6, OSTC, OSTM1, OTC, OTUD4, OXCT1, OXR1, P4HA1, PABIR1, PABPC1, PACSIN2, PAFAH1B2, PAICS, PAIP2, PAK1, PAK6, PALM2AKAP2, PALS1, PAM, PARD6B, PARG, PARN, PARP11, PARP12, PARP14, PARP16, PATL1, PATL2, PAXBP1, PBK, PBRM1, PCBP1, PCLAF, PCMTD1, PCMTD2, PCNP, PCTP, PDC, PDCD11, PDCD4, PDCD6, PDCD7, PDCL2, PDE1A, PDE4B, PDE6C, PDGFB, PDGFD, PDGFRA, PDHA1, PDK1, PDK3, PDK4, PDLIM5, PDRG1, PDSS2, PDXK, PDYN, PDZD8, PEBP1, PELI1, PEPD, PEX11A, PEX11B, PEX7, PFDN4, PFKFB3, PFN2, PGAP4, PGD, PGM2, PGM2L1, PGM5, PHAX, PHF20, PHF3, PHF5A, PI15, PI4K2B, PID1, PIGK, PIGX, PIGY, PIK3AP1, PIK3R4, PIM2, PIP5K1A, PITPNB, PIWIL4, PJA2, PKD2, PKN3, PLA2G12A, PLA2R1, PLAAT1, PLAU, PLEKHA4, PLEKHA6, PLEKHF2, PLEKHG5, PLIN1, PLN, PLOD2, PLP1, PLPP7, PLS3, PLSCR4, PLXDC2, PM20D1, PMP2, PNMA2, PNO1, PNPO, PNRC1, PNRC2, POGK, POGZ, POLD3, POLE3, POLK, POLR2C, POLR3A, POLR3GL, POLR3H, POMP, POU2F1, POU6F2, PPA2, PPARGC1A, PPBP, PPIG, PPIL4, PPIP5K2, PPM1A, PPM1D, PPM1K, PPP1CB, PPP1R14C, PPP1R16B, PPP1R1A, PPP1R21, PPP1R3C, PPP1R42, PPP2CB, PPP2R3A, PPP2R5A, PPP2R5C, PRCP, PRDM1, PRDX3, PRELID2, PRELID3B, PREPL, PRICKLE1, PRKAA1, PRKACB, PRKAR2B, PRKCD, PRKCG, PRMT3, PRND, PROS1, PRP4K, PRPF38A, PRPF38B, PRPF39, PRPF4, PRPSAP1, PRSS23, PRSS35, PRUNE2, PRXL2A, PSAT1, PSEN1, PSMA4, PSMA7, PSMC3IP, PSMC6, PSMD12, PSPH, PSTPIP2, PTDSS1, PTGDR, PTGER2, PTGES3, PTGS2, PTHLH, PTMA, PTP4A1, PTPN11, PTPN12, PTPN5, PTPRB, PTPRM, PTPRR, PTPRZ1, PTX3, PUM1, PUS10, PUS7, PUS7L, PXDC1, QKI, QRSL1, QTRT2, R3HDM4, RAB11FIP5, RAB12, RAB18, RAB19, RAB1A, RAB22A, RAB26, RAB29, RAB2A, RAB2B, RAB31, RAB33A, RAB33B, RAB3C, RAB3GAP2, RAB40B, RAB4A, RAB5A, RAB6A, RAB6B, RAB7B, RAB8B, RABEP1, RABGAP1L, RABL3, RAC2, RAD1, RAD21, RAD51B, RADX, RAE1, RAG2, RALB, RALGAPA1, RALGAPB, RAMAC, RAP1B, RAP2A, RAP2B, RAP2C, RASA1, RASA3, RASEF, RASGEF1B, RASGEF1C, RASGRP1, RASIP1, RASSF1, RB1, RBM17, RBM20, RBM28, RBM46, RBM7, RBX1, RC3H2, RCAN3, RCN1, RCN2, RCSD1, RDH13, RDX, RECQL, REG3G, RELCH, REPS1, RERG, REV1, REV3L, RFWD3, RFX4, RFX6, RFX7, RGS13, RGS5, RHOJ, RHOT1, RHOU, RHPN2, RIC3, RICTOR, RIDA, RIMS2, RING1, RIOK3, RIT1, RMI2, RMND1, RMND5A, RNASE6, RNASET2, RNF10, RNF128, RNF14, RNF141, RNF144B, RNF145, RNF149, RNF168, RNF185, RNF19A, RNF19B, RNF20, RNF34, RNF44, RNFT1, ROBO4, RORB, RP2, RPA1, RPA3, RPAP3, RPL15, RPL21, RPRD1A, RPRD1B, RPS26, RPS27L, RPS6KA6, RPSA, RRM2, RRS1, RSPRY1, RSRC2, RSRP1, RSU1, RUMY1, RUNDC3B, RUNX1T1, RWDD2B, S100A11, S1PR3, SACM1L, SAMSN1, SAP18, SAR1B, SATB1, SBDS, SC5D, SCAF11, SCARB2, SCCPDH, SCEL, SCFD2, SCNN1B, SCO1, SCP2, SDAD1, SDHAF3, SEC23A, SEC24B, SEC61G, SEH1L, SELENOK, SELENOS, SELENOT, SEMA4D, SEMA6D, SENP6, SENP7, SEPTIN1, SEPTIN7, SERBP1, SERP1, SERPINB10, SERPINB2, SERPINB5, SERPINB9, SESN1, SETD6, SETD9, SETMAR, SEZ6, SF1, SF3B1, SFRP4, SGCB, SGCE, SGK1, SGK3, SGMS2, SGPP1, SH3BGRL, SH3BP5L, SH3GL2, SHC1, SHISA2, SHMT1, SHMT2, SHOC2, SHTN1, SIAH1, SIK2, SIKE1, SINHCAF, SIRPA, SIRT1, SIX3, SIX6, SKAP2, SLAIN2, SLAMF6, SLAMF7, SLC10A4, SLC10A7, SLC11A2, SLC12A5, SLC14A1, SLC15A4, SLC16A1, SLC16A7, SLC17A1, SLC17A7, SLC1A1, SLC20A2, SLC25A13, SLC25A16, SLC25A20, SLC25A24, SLC25A30, SLC25A39, SLC25A40, SLC25A44, SLC25A48, SLC25A5, SLC25A51, SLC26A3, SLC27A2, SLC2A11, SLC30A4, SLC30A5, SLC30A6, SLC30A7, SLC31A1, SLC33A1, SLC35A1, SLC35A2, SLC35A3, SLC35A5, SLC35F5, SLC38A9, SLC39A14, SLC39A9, SLC43A2, SLC46A3, SLC4A7, SLC5A12, SLC66A3, SLC71A1, SLC71A2, SLC7A6, SLC9A6, SLC9A9, SLC9D1, SLCO1A2, SLCO2B1, SLMAP, SLTM, SMAD5, SMARCA1, SMARCA2, SMC3, SMG7, SMG8, SMYD1, SNAI2, SNAP23, SNAP25, SNAPC5, SNCA, SNCAIP, SNF8, SNRNP27, SNW1, SNX10, SNX16, SNX18, SNX24, SNX3, SNX4, SNX5, SNX7, SOAT1, SOCS5, SOD1, SORBS2, SORL1, SOSTDC1, SP1, SP140L, SPARC, SPAST, SPATA18, SPATA2, SPICE1, SPIN1, SPNS1, SPOCK2, SPON1, SPRED1, SPRY2, SPRY4, SPRYD4, SPTBN1, SPTSSA, SQOR, SRD5A1, SRFBP1, SRGN, SRP9, SRPK1, SRSF1, SRSF3, SRSF4, SRSF5, SRSF6, SS18, SS18L1, SSBP3, SSR1, ST13, ST3GAL3, ST3GAL6, STAG2, STAM, STAP1, STAR, STAT1, STEAP2, STING1, STK17A, STK26, STK33, STK38L, STMN2, STN1, STRAP, STRBP, STRN3, STX12, STX5, STXBP3, STXBP5L, STYK1, SUB1, SUCLG2, SULT1E1, SULT4A1, SUMO1, SUMO2, SUMO3, SUPT16H, SUPT20H, SUPT7L, SUPV3L1, SUSD4, SUV39H2, SV2A, SV2B, SVIL, SWT1, SYCP2L, SYNE1, SYNPR, SYNRG, SYPL1, SYT1, SYT11, SYT13, SYT4, SYTL2, SYTL4, TACR2, TAF8, TAF9, TAGAP, TANK, TARS1, TAT, TBC1D1, TBC1D14, TBC1D15, TBCB, TBCC, TBX18, TC2N, TCAF1, TCEAL1, TCF12, TCFL5, TCHP, TCP11L2, TCTA, TDO2, TDRD6, TECRL, TEK, TEKT5, TENT5D, TERF1, TES, TEX12, TEX30, TF, TFDP1, TFG, TFPI2, TGFBR1, TGFBR2, TGIF1, THAP10, THAP2, THAP5, THAP6, THBD, THEMIS, THG1L, THOC7, THUMPD2, TIA1, TIMCC, TIMM8A, TIPIN, TKFC, TKTL2, TLCD5, TLE3, TLK2, TLR10, TLR2, TM2D2, TM4SF1, TM6SF1, TM7SF3, TM9SF3, TMA16, TMBIM4, TMBIM6, TMCO1, TMEM106B, TMEM106C, TMEM128, TMEM129, TMEM139, TMEM14A, TMEM150A, TMEM156, TMEM158, TMEM161A, TMEM167A, TMEM168, TMEM169, TMEM170A, TMEM171, TMEM178A, TMEM182, TMEM184B, TMEM184C, TMEM202, TMEM215, TMEM220, TMEM230, TMEM231, TMEM237, TMEM25, TMEM35A, TMEM38A, TMEM41B, TMEM50A, TMEM68, TMOD1, TMPO, TMPRSS2, TMT1A, TMTC1, TMX3, TNFRSF11A, TNFRSF19, TNFRSF21, TNFSF18, TNFSF8, TOB2, TOM1L1, TOMM34, TOPORS, TPD52, TPST2, TRAT1, TRDMT1, TRIAP1, TRIB1, TRIB3, TRIM2, TRIM32, TRIM38, TRIM63, TRMT10A, TRMT13, TRMT1L, TRMT5, TRPA1, TRPC4, TRPS1, TRRAP, TSC22D1, TSEN34, TSFM, TSG101, TSHB, TSLIG3A, TSNAX, TSPAN13, TSPYL1, TSPYL4, TSR2, TTC1, TTC14, TTC5, TTC9, TTK, TTLL11, TTN, TTPAL, TUBA1A, TUBAL3, TUBB, TULP3, TVP23B, TXNIP, TXNL4B, TXNRD1, TYK2, U2AF1, U2AF2, UBA5, UBA6, UBAC2, UBAP2L, UBD, UBE2D1, UBE2D2, UBE2F, UBE2G1, UBE2N, UBE2T, UBE2W, UBE3A, UBE3C, UBL3, UBLCP1, UBN2, UBR2, UBR3, UBR5, UBXN8, UCP3, UGT1A1, UGT8, UHRF1, ULK2, ULK3, UNC50, UNG, UNK, UPB1, UPP2, UQCC2, URI1, USO1, USP10, USP12, USP13, USP22, USP3, USP33, USP37, USP38, USP46, USP48, USP53, USP9Y, UTP15, UTP23, VAMP3, VCPKMT, VDAC1, VEGFD, VGLL2, VGLL4, VIP, VMA21, VMA22, VNN2, VPS13C, VPS13D, VPS26A, VPS26C, VPS35, VPS36, VPS37A, VSTM2A, VTA1, WARS2, WASL, WDR3, WDR44, WDR48, WDR75, WEE1, WIPF1, WSB1, WTAP, WWC2, WWTR1, XPO1, XPO7, YAE1, YAF2, YAP1, YARS1, YARS2, YBX1, YBX2, YES1, YIPF5, YIPF6, YIPF7, YPEL1, YPEL5, YTHDF1, YTHDF3, YWHAB, YWHAE, ZBTB1, ZBTB21, ZBTB43, ZBTB44, ZC3H10, ZC3H14, ZC4H2, ZCCHC3, ZCCHC9, ZCRB1, ZDHHC17, ZDHHC21, ZDHHC3, ZDHHC6, ZDHHC9, ZFAND1, ZFAND5, ZFP64, ZFP69, ZFX, ZFYVE16, ZIC2, ZMAT4, ZMYM5, ZMYND11, ZMYND8, ZNF148, ZNF180, ZNF181, ZNF200, ZNF263, ZNF274, ZNF286A, ZNF34, ZNF341, ZNF345, ZNF346, ZNF382, ZNF410, ZNF419, ZNF420, ZNF438, ZNF45, ZNF500, ZNF502, ZNF514, ZNF526, ZNF527, ZNF554, ZNF608, ZNF638, ZNF644, ZNF677, ZNF706, ZNF713, ZNF740, ZNF75A, ZNF829, ZSCAN12, ZW10
